Paper: PMC8052442
Gene lists read by software from the paper's tables and supplementary files (Rummagene). Names were converted to human gene symbols, whatever the organism studied; row order is not kept.

Column: 41420_2021_456_MOESM9_ESM.xlsx-Table_S3_CDK1_substrates-Gene_names
Caption: after DYRK1A inhibition, with 37 of these being significantly hyperphosphorylated (Fig. 2I and Table **S3**)  Table S3
Genes (86): AAK1, ADD1, AHNAK, ANAPC1, ATR, BAD, BRCA1, BUB1B, CDCA5, CEP55, CUEDC2, DLG1, DNM1L, DNMT1, DUT, EEF1D, EFHD2, ELAVL1, EZH2, FLNA, FOXK2, GIGYF2, HIF1A, HMGA1, HMGCS1, HNRNPK, IRS2, KAT7, KIF11, KIFC1, LIG1, LMNA, LMNB1, MCM7, MPLKIP, NDE1, NHERF1, NIFK, NME1, NPM1, NUCKS1, NUCLEOLIN, NUMA1, NUP50, NUP98, OGFR, ORC6, PAICS, PALLD, PDS5B, PI4KB, PIK3C2A, POLR1G, POLR2A, PRC1, PTPN2, PYCR2, RAD9A, RB1, RCC1, RECQL4, RNMT, RPS3, RPS6KB1, RRM2, RSF1, SAMHD1, SCML2, SPAG5, SRRM2, STK3, STMN1, SUN1, SUPT5H, TCOF1, TK1, TOP2A, TP53, TP53BP1, UIMC1, VCPIP1, VGLL4, VIM, WWTR1, XPO1, YAP1
